Paper: PMC12888490
Gene lists read by software from the paper's tables and supplementary files (Rummagene). Names were converted to human gene symbols, whatever the organism studied; row order is not kept.

Column: 13046_2025_3613_MOESM2_ESM.docx-0-Name
Genes (6): TAP1, GAPDH, HLA-A, HLA-B, HLA-C, ALOX15B

Column: 13046_2025_3613_MOESM2_ESM.docx-1-Gene
Genes (49): CHRNB1, DVL2, EMC6, CLEC10A, CHRNE, CYB5D1, CXCL16, ACAP1, ALOX12B, CD68, CLUH, ASPA, CHD3, DHX33, BHLHA9, ACADVL, DPH1, AURKB, CNTROB, ASGR1, EFNB3, BORCS6, CTC1, CTNS, C1QBP, ATP2A3, ADPRM, ARHGEF15, CAMKK1, CCDC92B, AIPL1, CAMTA2, LIAT1, ALOX12, ATP1B2, CRK, ALOX15B, C17orf114, CFAP52, ABR, CCDC42, C17orf100, DOC2B, CYB5D2, BCL6B, DNAH2, DERL2, ARRB2, EIF4A1

Column: 13046_2025_3613_MOESM2_ESM.docx-1-Unnamed_1
Genes (49): OR1R1, GLOD4, HASPIN, ODF4, OR1D2, NAA38, OR1D5, KIF1C, MYBBP1A, MRM3, KCNAB3, GPS2, HES7, MYH3, MYH2, GUCY2D, NCBP3, MFSD6L, GGT6, NLRP1, INCA1, NXN, MYH8, METTL16, HIC1, GAS7, GABARAP, MED31, OR1G1, ITGAE, GP1BA, MINK1, FGF11, FBXO39, KIAA0753, GLP2R, MNT, GSG1L2, MPDU1, GEMIN4, INPP5K, MYH4, NEURL4, OR1A2, MED11, GLTPD2, NTN1, OR1E2, MYH1

Column: 13046_2025_3613_MOESM2_ESM.docx-1-Unnamed_2
Genes (46): PRPF8, RCVRN, SENP3, SLC2A4, RILP, SLC35G6, PSMB6, SCGB1C2, SLC25A11, OR3A1, PHF23, RTN4RL1, RFLNB, SLC25A35, OR3A3, RNF222, PIMREG, POLR2A, RPA1, PIK3R5, SLC13A5, SLC16A13, OVCA2, RABEP1, RANGRF, PAFAH1B1, PITPNA, RNASEK, PFAS, PLD2, SCIMP, SCO1, SGSM2, PER1, RAP1GAP2, SHBG, PIK3R6, PFN1, SCARF1, RPAIN, RNF227, SERPINF1, SHPK, SAT2, PITPNM3, P2RX1

Column: 13046_2025_3613_MOESM2_ESM.docx-1-Unnamed_3
Genes (48): TRPV1, XAF1, TEKT1, VMO1, TIMM22, TP53, TM4SF5, TLCD2, SMYD4, USP43, TMEM256, TMEM220, USP6, UBE2G1, ZMYND15, TRARG1, YWHAE, SPAG7, SPNS2, SPNS3, YBX2, TNFSF12-TNFSF13, VAMP2, SPEM2, TMEM107, SMG6, TMEM95, SRR, ZNF594, SGMS1, SPEM3, ZFP3, TMEM88, SMTNL2, WDR81, ZZEF1, TXNDC17, VPS53, SPEM1, SOX15, TLCD3A, TMEM102, ZNF232, TNFSF13, STX8, TSR1, TAX1BP3, SLC43A2
